Paper: PMC7654215
Gene lists read by software from the paper's tables and supplementary files (Rummagene). Names were converted to human gene symbols, whatever the organism studied; row order is not kept.

Column: 5432651.f7.docx-0-ID
Caption: Supplementary Table 2 CentiScape analysis of the intersection CP-PPI network. (A) Degree and betweenness centrality scores of each node. (B) Hub and bottleneck nodes  Click here for additional data file
Genes (151): ACP5 ACTG1 AGR2 ANXA2 ANXA5 APEX1 APOB AREG ARG1 AURKA BMI1 BMP2 BNIP3 CALR CARM1 CCL22 CCNA2 CCND1 CCND3 CD19 CD24 CD33 CD63 CDC20 CDH1 CDH5 CDK4 CDKN1B CDKN3 CEBPB CFL1 CLDN3 CLDN7 CSF3 CXCL9 CYP17A1 CYP1B1 DLL4 DNMT1 EBF1 EIF3A EIF3H EPCAM EPO ESR1 FADD FASN FLT1 FOXA1 FOXC1 FSCN1 GAPDH GATA3 GDI2 GGCT GLI2 GZMB H2AC18 H2AC20 H2BC21 H3-3A H3-3B H4C3 HDAC1 HEATR6 HNF4G HPRT1 HSP90AA1 HSPB1 HSPG2 IDH2 IDO1 IGFBP5 IL18 IL1A IRS1 KDM1A KDM5B KRT19 KRT5 KRT8 LDHA LGALS3 LIN28A LOXL2 LYVE1 MAP2K1 MAP3K1 MAPK3 MCAM MGMT MMP8 MRC1 MRPS30 MSH6 MTDH NFE2L2 NFKBIA NME1 NME1-NME2 NQO1 NRAS OSR1 PARP1 PDCD1LG2 PDGFRB PHGDH POU5F1B PPM1D PSMD4 PTPN1 PTPN11 PTTG1 RAD51C RHOA RHOC ROS1 RPS3A RPS6 RPS6KB1 SDHB SLC39A6 SMARCA4 SNAI1 SOX4 SQSTM1 SRSF1 STAT1 SUZ12 TBL1X TFAP2C TFF1 TFRC TIMP1 TLR1 TLR2 TLR7 TOP2A TSG101 TYMS UIMC1 VCAN VSIR VWF XBP1 XRCC6 YBX1 YWHAZ ZEB1 ZMIZ1 ZNF217

Column: 5432651.f7.docx-1-ID
Genes (29): ANXA5 AURKA CCNA2 CCND1 CD19 CDH1 CDK4 DNMT1 EPCAM ESR1 FOXA1 GAPDH GATA3 H2BC21 HDAC1 HSP90AA1 IDO1 MAP2K1 MAPK3 PARP1 PTPN11 RHOA RPS6KB1 SMARCA4 SNAI1 STAT1 TIMP1 TLR2 ZEB1
